Paper: PMC11968612
Gene lists read by software from the paper's tables and supplementary files (Rummagene). Names were converted to human gene symbols, whatever the organism studied; row order is not kept.

Column: 12672_2025_2202_MOESM2_ESM.xlsx-driver-Symbol
Genes (104): ABCC1, ACO1, ACSF2, ACSL4, ACVR1B, ALOX12, ALOX12B, ALOX15, ALOX15B, ALOX5, ALOXE3, ANO6, ATF3, ATG13, ATG16L1, ATG3, ATG4D, ATG5, ATG7, ATM, ATP5MC3, BACH1, BAP1, BECN1, BID, CARS1, CDKN2A, CDO1, CHAC1, CS, CYBB, DNAJB6, DPP4, DUOX1, DUOX2, EGFR, EGLN2, ELAVL1, EMC2, EPAS1, FBXW7, FLT3, G6PD, GABARAPL1, GABARAPL2, GLS2, GOT1, HIF1A, HILPDA, HMGB1, HMOX1, HRAS, IDH1, IFNG, IREB2, KEAP1, KRAS, LONP1, LPCAT3, LPIN1, MAP1LC3A, MAPK1, MAPK14, MAPK3, MAPK8, MAPK9, MIOX, MTDH, MYB, NCOA4, NOX1, NOX3, NOX4, NOX5, NRAS, PANX1, PEBP1, PGD, PHKG2, PIK3CA, PRKAA1, PRKAA2, RPL8, SAT1, SCP2, SIRT1, SLC1A5, SLC38A1, SNX4, SOCS1, TF, TFR2, TFRC, TGFBR1, TLR4, TNFAIP3, TP53, ULK1, ULK2, VDAC2, WIPI1, WIPI2, YY1AP1, ZEB1

Column: 12672_2025_2202_MOESM2_ESM.xlsx-driver-HGNC_ID
Genes (105): ABCC1, ACO1, ACSF2, ACSL4, ACVR1B, ALOX12, ALOX12B, ALOX15, ALOX15B, ALOX5, ALOXE3, ANO6, ATF3, ATG13, ATG16L1, ATG3, ATG4D, ATG5, ATG7, ATM, ATP5MC3, BACH1, BAP1, BECN1, BID, CARS1, CDKN2A, CDO1, CHAC1, CS, CYBB, DNAJB6, DPP4, DUOX1, DUOX2, EGFR, EGLN2, ELAVL1, EMC2, EPAS1, FBXW7, FLT3, G6PD, GABARAPL1, GABARAPL2, GLS2, GOT1, HIF1A, HILPDA, HMGB1, HMOX1, HRAS, IDH1, IFNG, IREB2, KEAP1, KRAS, LONP1, LPCAT3, LPIN1, MAP1LC3A, MAPK1, MAPK14, MAPK3, MAPK8, MAPK9, MIOX, MTDH, MYB, NCOA4, NOX1, NOX3, NOX4, NOX5, NRAS, PANX1, PEBP1, PGD, PHKG2, PIK3CA, PRKAA1, PRKAA2, RPL8, SAT1, SCP2, SIRT1, SLC1A5, SLC38A1, SNX4, SOCS1, TAFAZZIN, TF, TFR2, TFRC, TGFBR1, TLR4, TNFAIP3, TP53, ULK1, ULK2, VDAC2, WIPI1, WIPI2, YY1AP1, ZEB1

Column: 12672_2025_2202_MOESM2_ESM.xlsx-suppressor-Symbol; 12672_2025_2202_MOESM2_ESM.xlsx-suppressor-HGNC_ID
Genes (61): ACSL3, AIFM2, AKR1C1, AKR1C2, AKR1C3, ATF4, BMAL1, BRD4, CA9, CAV1, CBS, CD44, CDKN1A, CHMP5, CHMP6, CISD1, CISD2, ENPP2, FADS2, FANCD2, FH, FTH1, FTMT, GCH1, GCLC, GPX4, HELLS, HIF1A, HMOX1, HSF1, HSPA5, HSPB1, ISCU, JUN, LAMP2, MT1G, MTOR, MUC1, NF2, NFE2L2, NFS1, NQO1, OTUB1, PLIN2, PML, PRDX6, PROM2, RB1, SCD, SESN2, SLC3A2, SLC40A1, SLC7A11, SQSTM1, SRC, STAT3, TMBIM4, TP53, TP63, VDAC2, ZFP36

Column: 12672_2025_2202_MOESM2_ESM.xlsx-marker-Symbol
Genes (104): ACSF2, AGPAT3, ALB, ALOX12, ALOX15, ALOX5, ANGPTL7, ARRDC3, ASNS, ATF3, ATF4, ATP5MC3, ATP6V1G2, AURKA, BNIP3, CAPG, CBS, CEBPG, CHAC1, CXCL2, DDIT3, DDIT4, DRD4, DRD5, DUSP1, EIF2AK4, EIF2S1, ELAVL1, FTH1, FTL, GABPB1, GDF15, GPT2, GPX2, GPX4, HAMP, HAVCR1, HBA1, HERPUD1, HIC1, HMGB1, HMOX1, HNF4A, HSD17B11, HSPB1, IL33, IL6, IREB2, JDP2, KLHL24, LURAP1L, MAFG, MAP3K5, MAPK14, MT3, NCF2, NFE2L2, NGB, NNMT, NOS2, OXSR1, PCK2, PLIN4, PRDX1, PSAT1, PTGS2, RELA, RGS4, RIPK1, RPL8, RRM2, SELENOS, SESN2, SETD1B, SLC1A4, SLC2A1, SLC2A12, SLC2A14, SLC2A3, SLC2A6, SLC2A8, SLC3A2, SLC40A1, SLC7A11, SLC7A5, SP1, SRXN1, STEAP3, STMN1, TF, TFAP2C, TFRC, TRIB3, TSC22D3, TUBE1, TXNIP, TXNRD1, UBC, VEGFA, VLDLR, XBP1, YWHAE, ZFP69B, ZNF419

Column: 12672_2025_2202_MOESM2_ESM.xlsx-marker-HGNC_ID
Genes (103): ACSF2, AGPAT3, ALB, ALOX12, ALOX15, ALOX5, ANGPTL7, ARRDC3, ASNS, ATF3, ATF4, ATP5MC3, ATP6V1G2, AURKA, BNIP3, CAPG, CBS, CEBPG, CHAC1, CXCL2, DDIT3, DDIT4, DRD4, DRD5, DUSP1, EIF2AK4, EIF2S1, ELAVL1, FTH1, FTL, GABPB1, GDF15, GPT2, GPX2, GPX4, HAMP, HBA1, HERPUD1, HIC1, HMGB1, HMOX1, HNF4A, HSD17B11, HSPB1, IL33, IL6, IREB2, JDP2, KLHL24, LURAP1L, MAFG, MAP3K5, MAPK14, MT3, NCF2, NFE2L2, NGB, NNMT, NOS2, OXSR1, PCK2, PLIN4, PRDX1, PSAT1, PTGS2, RELA, RGS4, RIPK1, RPL8, RRM2, SELENOS, SESN2, SETD1B, SLC1A4, SLC2A1, SLC2A12, SLC2A14, SLC2A3, SLC2A6, SLC2A8, SLC3A2, SLC40A1, SLC7A11, SLC7A5, SP1, SRXN1, STEAP3, STMN1, TF, TFAP2C, TFRC, TRIB3, TSC22D3, TUBE1, TXNIP, TXNRD1, UBC, VEGFA, VLDLR, XBP1, YWHAE, ZFP69B, ZNF419

Column: 12672_2025_2202_MOESM3_ESM.xlsx-Sheet1-Unnamed_1
Genes (28): B2M, BACH2, BTLA, CCL16, CCL17, CCL5, CD1A, CD2, CD4, CD40, CD83, CD8A, CLEC4C, CMA1, CXCL10, DDX4, EVI2B, GPR146, HLA-E, IDO1, IFNG, IL12RB2, ITM2C, KLRC1, PDCD1, PMCH, PRF1, VSIR

Column: 12672_2025_2202_MOESM3_ESM.xlsx-Sheet1-Unnamed_2
Genes (26): BANK1, CCL22, CD19, CD1E, CD226, CD274, CD38, CD58, CD68, CXCL13, CXCR3, GZMA, HLA-A, HSD17B11, IFIT1, KLRF1, LAG3, LAIR2, LAMP3, MS4A2, PLAT, SELP, TBX21, TMPRSS6, TPO, VSIR

Column: 12672_2025_2202_MOESM3_ESM.xlsx-Sheet1-Unnamed_3
Genes (23): AHR, BLK, CCL1, CCND1, CD160, CD209, CD27, CD70, CD8B, CLEC5A, CTLA4, CTSC, CXCR5, GZMB, HLA-C, IFIT2, KDM6B, LGALS9, SMAD2, TAP1, TGFBR2, THEMIS2, TPSAB1

Column: 12672_2025_2202_MOESM3_ESM.xlsx-Sheet1-Unnamed_4
Genes (18): BTLA, CCL13, CD244, CD28, CXCL10, CXCL2, CXCR6, CYBB, GLYR1, ICOSLG, IFIT3, IL3RA, LAPTM4B, LGMN, MEGF9, PDCD1LG2, STAT4, TNFRSF9

Column: 12672_2025_2202_MOESM3_ESM.xlsx-Sheet1-Unnamed_5
Genes (16): CCL14, CD274, CD38, CD40LG, CD79A, CXCL13, FUCA1, GATA3, HLA-DQB1, ICOS, IRF7, MNDA, NECTIN3, PLAUR, SLAMF1, TFRC

Column: 12672_2025_2202_MOESM3_ESM.xlsx-Sheet1-Unnamed_6
Genes (17): AIM2, CD79B, CD80, CTLA4, CXCL9, F5, GPNMB, HLA-DQB2, ICOS, IL12RB2, IL26, IRF8, ISG20, NLRP12, RNF145, TGFBR3, TNFSF14

Column: 12672_2025_2202_MOESM3_ESM.xlsx-Sheet1-Unnamed_7
Genes (16): FCRL1, GNLY, HAVCR2, HLA-DQA2, HS3ST2, IL11RA, LILRA4, LTA, MMP7, MX1, NETO2, PADI4, PDCD1LG2, SLAMF1, TIGIT, TNFSF15

Column: 12672_2025_2202_MOESM3_ESM.xlsx-Sheet1-Unnamed_8
Genes (16): ADAT2, CCL11, CSF2, FCRL3, GZMB, HLA-DQA1, ICAM1, KLRD1, LAG3, LGMN, MX2, PHEX, SELL, TIGIT, TNFRSF18, TNFSF18

Column: 12672_2025_2202_MOESM3_ESM.xlsx-Sheet1-Unnamed_9
Genes (15): CD70, CHST2, HLA-A, HVCN1, IFNG, IL4I1, IRF4, LAIR1, MMP9, MX2, PLD4, RSAD2, TNFRSF25, TNFSF4, TRANK1

Column: 12672_2025_2202_MOESM3_ESM.xlsx-Sheet1-Unnamed_10
Genes (14): CTLA4, CXCL9, HLA-DMA, IL12A, IL33, PRKCQ, PTCRA, RALGPS2, TIGIT, TM4SF19, TNFRSF4, TNFSF10, TNFSF8, TNFSF9

Column: 12672_2025_2202_MOESM3_ESM.xlsx-Sheet1-Unnamed_11
Genes (9): ANXA1, CXCL12, FCRL5, HLA-DOB, ICOSLG, IL12B, NFE2L3, TNFRSF8, TNFSF9

Column: 12672_2025_2202_MOESM3_ESM.xlsx-Sheet1-Unnamed_12
Genes (8): CXCL10, HLA-DRB1, IRF1, KIR3DL1, LIMA1, SIRPG, TLR2, TNFRSF9

Column: 12672_2025_2202_MOESM3_ESM.xlsx-Sheet1-Unnamed_13
Genes (8): BMPER, CD86, HFE, IL1R2, LPXN, PLA2G2D, PRF1, TNFSF14

Column: 12672_2025_2202_MOESM3_ESM.xlsx-Sheet1-Unnamed_14
Genes (7): BMP8A, HLA-B, ICOS, IL2RG, ITGA2, PDCD1, STAT1

Column: 12672_2025_2202_MOESM3_ESM.xlsx-Sheet1-Unnamed_15
Genes (7): CCL5, CXCL11, HLA-DRB5, HSDL2, LAIR1, MX1, TBX21

Column: 12672_2025_2202_MOESM3_ESM.xlsx-Sheet1-Unnamed_16
Genes (6): HLA-DOA, HMOX1, HTATIP2, IL21R, LCK, TNFRSF8

Column: 12672_2025_2202_MOESM3_ESM.xlsx-Sheet1-Unnamed_17
Genes (6): CD276, FKBP1A, HLA-DPB1, IL17B, TNFSF15, TRAF3IP3

Column: 12672_2025_2202_MOESM3_ESM.xlsx-Sheet1-Unnamed_18
Genes (6): CD86, HLA-DRA, TIGIT, TIRAP, TNFRSF14, TNFRSF9

Column: 12672_2025_2202_MOESM3_ESM.xlsx-Sheet1-Unnamed_19
Genes (5): CCR8, IDO2, IL33, ILF2, MAL

Column: 12672_2025_2202_MOESM3_ESM.xlsx-Sheet1-Unnamed_20
Genes (5): CD276, CX3CR1, LILRB1, LTA, PTGES

Column: 12672_2025_2202_MOESM3_ESM.xlsx-Sheet1-Unnamed_21
Genes (6): CCR8, CD40, DOK2, HLA-F, SLC35F2, TNFRSF12A

Column: 12672_2025_2202_MOESM3_ESM.xlsx-Sheet1-Unnamed_22
Genes (6): CD6, HLA-G, IL21R, SCARB1, TNFRSF4, TNFSF12

Column: 12672_2025_2202_MOESM3_ESM.xlsx-Sheet1-Unnamed_23
Genes (6): AHCYL1, CD14, CSF3, HLA-DMB, PAG1, TNFSF14

Column: 12672_2025_2202_MOESM3_ESM.xlsx-Sheet1-Unnamed_24
Genes (6): BLNK, HHLA2, HLA-DPA1, LAX1, SOCS2, TNFSF4

Column: 12672_2025_2202_MOESM3_ESM.xlsx-Sheet1-Unnamed_25
Genes (5): BMP3, CD244, ETV7, IFIT3, PLEK

Column: 12672_2025_2202_MOESM3_ESM.xlsx-Sheet1-Unnamed_26
Genes (5): BCL2L1, CD274, CX3CL1, PIK3CD, RETNLB

Column: 12672_2025_2202_MOESM3_ESM.xlsx-Sheet1-Unnamed_27
Genes (5): BMP5, HAVCR2, IFIT2, RRAGB, SLAMF1

Column: 12672_2025_2202_MOESM3_ESM.xlsx-Sheet1-Unnamed_28
Genes (5): ACSL4, CD27, CXCR2, ISG15, XCL1

Column: 12672_2025_2202_MOESM3_ESM.xlsx-Sheet1-Unnamed_29
Genes (5): BTLA, CHRNA6, GPR171, OAS2, TNFRSF10D

Column: 12672_2025_2202_MOESM3_ESM.xlsx-Sheet1-Unnamed_30
Genes (5): BATF, BMP2, LGALS9, REL, XCL2

Column: 12672_2025_2202_MOESM3_ESM.xlsx-Sheet1-Unnamed_31
Genes (5): CXCL14, LAX1, OAS3, TBX21, TMIGD2

Column: 12672_2025_2202_MOESM3_ESM.xlsx-Sheet1-Unnamed_32
Genes (5): ADPRH, CCL28, CD2, CD28, CD44

Column: 12672_2025_2202_MOESM3_ESM.xlsx-Sheet1-Unnamed_33
Genes (5): CD48, CD53, CXCL3, PPARG, TNFRSF4

Column: 12672_2025_2202_MOESM3_ESM.xlsx-Sheet1-Unnamed_34
Genes (5): ANKRD10, BMP6, BST2, KLHL6, TNFRSF25

Column: 12672_2025_2202_MOESM3_ESM.xlsx-Sheet1-Unnamed_35
Genes (5): CCL21, CD274, CD40LG, OAS1, SLAMF6

Column: 12672_2025_2202_MOESM3_ESM.xlsx-Sheet1-Unnamed_36
Genes (5): ADORA2A, CASP1, CD40, CXCL9, NOX1

Column: 12672_2025_2202_MOESM3_ESM.xlsx-Sheet1-Unnamed_37
Genes (5): CCL23, LY75, PLA2G2A, SIT1, VTCN1

Column: 12672_2025_2202_MOESM3_ESM.xlsx-Sheet1-Unnamed_38
Genes (5): CD160, IFIT1, IL6, NPTN, TNFRSF4

Column: 12672_2025_2202_MOESM3_ESM.xlsx-Sheet1-Unnamed_39
Genes (5): CD44, CD79A, IFITM3, SSTR3, TNFRSF18

Column: 12672_2025_2202_MOESM3_ESM.xlsx-Sheet1-Unnamed_40
Genes (5): CD247, GRSF1, IL17RD, IL1RN, TNFSF18
